Paper: PMC5867295
Gene lists read by software from the paper's tables and supplementary files (Rummagene). Names were converted to human gene symbols, whatever the organism studied; row order is not kept.

Column: fbioe-06-00018.nxml--Abbreviation
Caption: is Wnt signaling. The canonical Wnt/β-catenin pathway (Wu et al., 2009; Borzi et al., 20**1**)  (A–K) Hypertrophy associated-factorsA: Wnt/β-cateninAXIN2S-oxo-dGDKK1DMP1DOT1LEZH2FR1ZBGADD45bGSK-3βLEF1LRP5LRP6MEPE1PASPHEXSAβ GalactosidaseSFRP1SMURF2SOSTTCF1TCF4WISPWNT3αWNT8H2AXB: Ihh/PTHrPHES1IHHMef2cmTOROCPAI1PPR/PTHR1p-S6PTCH1PTCH2PTHrPSIK3C: TGF-β superfamilyALK1ALK5ATF2BAPX1/NKX3.2BMP-2BMP-4BMP-7BMPR1ACAGA12 promotor activityFNGDF-5GREM1MATN3SMAD1SMAD2SMAD3SMAD5SMAD8TGF-βD: MAPK/ERK(p)ERK(p)JNK(p-)P38FXIIIA, F13A(p)FAKTG2, TGM2E: Inflammatory signalingAP-2 εCD36CD45COX2CXCL1CXCL6CXCR2HDAC2HDAC4IKKαIKKβIL-1βIL-6IL-8iNOSLOX-1MiR24MiR320NF-kBNITEGEODCPGE2PKCεRAGES100A11TNFαSIRT-1SIRT-6F: Hypoxic and angiogenic factorsBSP/OPNC/EBPβCHM-1CTGFDDR2DIO2HAS2HIF-1αHIF-2α/EPAS1HIF-3αTSPVEGFG: FGFFGF23FGFR1FGFR2FGFR3FGFR4p-36H: NotchGLI1GLI2Hes1JAG1NICD1NICD2NOTCHRBPjκI: MineralizationANKAKT1Anx5BCPCACa2+cOMPCPPDGGCX[(un)carboxylated] GRPHA[(un)carboxylated] MGPNTPPPHOCPOCRL1osxPC-1/ENPP1, NPP1PiPIT1PIT2PpiRAC1TNAPVKORJ: Hypertrophic differentiation markersAGC, ACANADAMTS1ADAMTS4ADAMTS5ADAMTS7ALPLCASP3COL1COL10A1COL2A1COL3CTSGAGMMP1MMP10MMP14MMP2MMP3MMP9PCNAPRG4RUNX2/CBFα1SOX9K: Not pathway associatedACTA1AQP1ASPNBST1CISCASQ2CD14CD53CHI3L1CHN2CXCR4CYBB/Nox2CYP4B1DBPDCAMKL1ECM1F3FCGR3GADD5AGAP43GAS-6GBP2GPM6bHFEIGFbp6IGSF6IL2RGLBPLTBP2MCAMMGLMPEG1MT1ANR1D1PER3PTPRCPTPRORELNRGS5SCNN1ASERPIN1SPON1THBDTHBS4TLR2
Genes (119): ACTA1, HES1, CXCL6, VEGFA, THBD, PTCH2, CYP4B1, SOX9, BGLAP, RGS5, ALPL, ASPN, GREM1, CD53, IL6, MMP3, SERPINE1, FN1, ATF2, PER3, IL2RG, HAS2, SFRP1, HFE, DIO2, FGFR2, FGFR1, FGF23, MATN3, GGCX, FGFR4, CD36, LBP, SIK3, CASQ2, AQP1, SCNN1A, PTPRO, CHN2, OCRL, PRG4, IGSF6, CASP3, RAC1, CXCR2, NR1D1, OPN1SW, ADAMTS4, GAP43, DMP1, DCLK1, CHI3L1, MMP9, SPON1, CXCR4, F3, CXCL1, GLI1, THBS1, SMURF2, COL2A1, PHEX, CISH, MT-CO2, MPEG1, SMAD2, SOST, SMAD3, TLR2, LRP6, THBS4, S100A11, MT1A, RELN, DKK1, TTR, EZH2, GBP2, SMAD1, PTPRC, SMAD5, PTCH1, MMP10, PCNA, BMPR1A, ADAMTS7, DBP, MMP1, MMP14, HNF1A, MCAM, MMP2, H2AX, COL10A1, ADAMTS1, CCN2, SMAD9, JAG1, SLC20A2, LEF1, VKORC1, GLI2, DDR2, SNX9, LTBP2, BST1, ADAMTS5, FGFR3, AKT1, TCF4, DOT1L, AXIN2, HDAC4, HDAC2, LRP5, TGFBR1, CD14, ECM1, IHH
